Source: Rummagene, which extracts columns of genes from supplementary tables. Genes are given as human symbols even where the study used another organism, and not in the table's order.

Genes (40): ZNF534, TSPYL2, TDRD10, PSORS1C2, LRRC37B, FAM47B, SPAG8, RNF123, KIF1B, TULP1, MAP3K6, ADGRD1, BRD2, HENMT1, AGXT, CUTA, NUP210L, NDOR1, ATG4B, DPPA2, CCDC148, SLCO4A1, FAN1, SCMH1, ARFGAP1, DDX52, RNF115, EVI2A, CCDC8, MRPL58, PLIN4, ZNF229, PMF1, IFT20, IFNA7, DNAH17, VPS50, MYO7B, COL9A3, SH3TC1
Column: dds055.nxml--Gene
Caption: of the genome was analyzed. The analysis flow is shown in Supplementary Material, Figure S**1**  Novel coding variants segregating with ALS in pedigree FALS3NUP210LPMF1KIF1BRNF115MAP3K6C1orf59SCMH1TDRD10AGXTMYO7BCCDC148ATG4BRNF123DPPA2SH3TC1BRD2TULP1CUTAPSORS1C2CCDC132SPAG8IFNA7NDOR1GPR133MTMR15ICT1DNAH17IFT20DDX52EVI2ALRRC37BKRTAP4–8ZNF229CCDC8ZNF534PLIN4SLCO4A1ARFGAP1COL9A3TSPYL2FAM47B

Paper: PMC3349421
